Paper: PMC8751600
Gene lists read by software from the paper's tables and supplementary files (Rummagene). Names were converted to human gene symbols, whatever the organism studied; row order is not kept.

Column: aging-13-203759-s002.xlsx-Sheet1-Supplementary_Table_1_Genes_in_green_module_were_highly_correlated_with_the_expressions_of_PKMYT1
Caption: merged into the green module, and these genes were selected for functional enrichment analysis (**Supplementary Table 1**)
Genes (619): ABTB3, ACBD7, ACHE, ACTN2, ADA, ADAMTS14, ADAMTSL5, ADGRB2, ADGRV1, ADORA2B, AIF1L, AKAP6, AKR1B10, ALDH1L1, AMZ1, ANK3, ANKRD13B, ANLN, APBA2, APLP1, APOBEC3B, AQP9, ARHGAP11A, ARHGAP11B, ARHGEF19, ARL4C, ARL9, ASF1B, ASPM, ASTN2, ATAD5, ATP8B3, AUNIP, AURKA, AURKB, B3GALT5, B4GALNT4, BARX1, BCAS1, BEND6, BEX5, BIRC5, BLM, BORA, BRCA1, BRCA2, BRIP1, BRSK1, BSPRY, BUB1, BUB1B, C1QTNF1, C1QTNF6, C1R, C1S, C1orf21, C1orf210, C3, C4BPA, C5orf34, C6orf141, CABYR, CACNA1G, CADM3, CAMK2N2, CAVIN4, CCDC91, CCN5, CCNA1, CCNA2, CCNB1, CCNB2, CCNE1, CCNE2, CCNF, CDC20, CDC25A, CDC25C, CDC42BPG, CDC45, CDC6, CDC7, CDCA3, CDCA5, CDCA7, CDCA8, CDH1, CDH15, CDH16, CDK1, CDK5R1, CDK5R2, CDKL2, CDKN3, CDS1, CDT1, CEBPB, CENPA, CENPE, CENPF, CENPH, CENPI, CENPK, CENPM, CENPO, CENPP, CENPU, CENPV, CENPW, CEP19, CEP55, CERCAM, CFAP300, CFAP45, CFAP47, CFH, CFHR3, CGN, CHAF1B, CHEK2, CHRDL2, CHRNA5, CHST6, CIDEC, CILP2, CIT, CKAP2L, CKS2, CLCN5, CLDN3, CLDN4, CLIC6, CLIP3, CLMB, CLMP, CLSPN, CNGA1, CNTN2, CNTNAP1, COBL, COL22A1, COL4A3, COL4A4, COL7A1, COLGALT2, COPZ2, CPA4, CPLANE2, CRB3, CRYBG2, CST2, CTHRC1, CTSV, CYP1B1, CYP4F2, DCX, DDIAS, DEPDC1, DEPDC1B, DGKG, DIAPH3, DISP2, DLG2, DLGAP5, DLX4, DMBT1, DMC1, DMRT3, DNAH3, DNAJC12, DRP2, DSCC1, DTL, E2F1, E2F2, E2F7, E2F8, EDA, EFHD1, EFNA5, EGFL6, ELFN2, ELOVL3, ELOVL7, EME1, EMX2, EN2, ENAM, ENPP5, EPOP, ERC2, ERCC6L, ESCO2, ESPL1, ESRRG, EXO1, EXPH5, EYA1, EZH2, F2, FAAH2, FAAP24, FAM111B, FAM20A, FAM216A, FAM47E, FAM78B, FAM90A1, FANCA, FANCB, FANCD2, FAXDC2, FBN2, FBXO43, FGF5, FHL2, FKBP10, FMOD, FNDC4, FOXA2, FOXM1, FRMD5, FXYD2, GAREM1, GARNL3, GAS2L2, GFPT2, GINS1, GINS2, GINS4, GJA3, GJB6, GK, GK3, GLS2, GNG4, GNG7, GPR153, GPR173, GPR19, GPRIN1, GRAMD1C, GRIK4, GRIN2B, GSDME, GSG1, GTSE1, GUCY2D, GXYLT2, H2BC9, HASPIN, HELLS, HJURP, HMGA2, HMMR, HOXA13, HOXB13, HP, HPCAL4, HPDL, HPR, HROB, HS3ST3A1, HTR1D, HTR3A, HYAL1, IBSP, ICAM5, IFNE, IGDCC4, IGF2BP3, IGFBP1, IGSF5, IL1R2, IL20RB, IL27RA, IL31RA, INHBC, INHBE, IQGAP3, IRF6, ITPKA, JPH2, KCND1, KCNE5, KCNH3, KCNS1, KCTD17, KDELR3, KHDC1, KIF11, KIF14, KIF15, KIF18A, KIF18B, KIF20A, KIF21A, KIF23, KIF2C, KIF4A, KIF4B, KIF7, KIFC1, KIRREL2, KIRREL3, KLHL35, KNL1, KREMEN2, KRT19, LAMB3, LARGE2, LBP, LEF1, LEMD1, LHX2, LIN7A, LINGO4, LMNB1, LMO1, LRG1, LRP8, LRRC8E, LRRN4CL, LYPD1, MAD2L1, MAP7, MAPK8IP1, MAT1A, MCM10, MCM8, MDK, MELK, MELTF, MEX3A, MFSD2A, MKI67, MLLT11, MMP13, MMP17, MMP19, MMP7, MND1, MNX1, MOCOS, MSX2, MT1A, MT1E, MT1F, MT1G, MT1X, MT2A, MTBP, MTFR2, MTTP, MUC12, MUC13, MUC17, MXRA8, MYBL1, MYBL2, MYLK2, MYRIP, NCAM1, NCAM2, NCAPG, NCAPH, NCS1, NDC80, NEB, NEFL, NEFM, NEIL3, NEK2, NKAIN1, NKX3-2, NLGN2, NMU, NPC1L1, NR3C2, NSUN7, NTRK1, NUF2, NUMBL, NUSAP1, OIP5, ORC1, ORC6, OVOL1, OXCT2, P2RX6, PADI3, PAEP, PAIP2B, PANK1, PANX2, PAQR4, PAQR5, PARPBP, PBK, PCBP3, PCLAF, PDE10A, PDGFRL, PDIA2, PEBP4, PGCKA1, PHLDA2, PI3, PIMREG, PIP5K1B, PITX1, PITX2, PKMYT1, PKP3, PLA2G4D, PLAAT1, PLEKHA7, PLK1, PLK4, PLLP, PLP2, PLTP, PLXNB3, POC1A, POLE2, POLQ, POLR3G, PPARGC1A, PPEF1, PPP1R1A, PPP2R2C, PRAME, PRG2, PRKN, PRR11, PRSS3, PRSS8, PSRC1, PTGFRN, PTHLH, PTPRH, PTPRN, PTTG1, PYCR1, RAB3IP, RAD51, RAD51AP1, RAD54B, RAD54L, RAI2, RARRES1, RASGEF1C, RBPMS2, RCAN2, RCC1, RDM1, RECQL4, RETREG1, RGS17, RGS20, RHBDL2, RIBC2, RIN1, RLN2, RMI2, RNF152, RNF180, RORB, RORC, RPP40, RRM2, RTKN2, RTN2, RTN4RL1, RUMY1, RUMY2, RUMY4, RUNX1, RYR2, S100A3, SAA1, SAA2, SAA4, SACK1D, SAMD5, SAPCD2, SCG5, SCGB1D2, SEC14L2, SERPINA3, SERPINA4, SERPINF1, SERPINI1, SGO1, SGO2, SGSM1, SHCBP1, SHISA4, SHOX2, SIX2, SKA1, SKA3, SLC18A3, SLC19A1, SLC2A4, SLC35E4, SLC38A5, SLC52A1, SLC60A1, SLC7A5, SLITRK2, SLN, SLPI, SMC1B, SMIM3, SOWAHB, SOX6, SP5, SPATC1L, SPC24, SPC25, SPHK1, SPINK13, SPOCK1, SPON2, SPSB1, SPX, SRD5A2, STEAP3, STIL, STK39, SULT4A1, SYBU, SYN1, SYNGR4, SYT12, TAFA3, TCF19, TCN1, TDRD5, TEDC2, TF, TFF2, TFPI2, TGFBI, THRB, TICRR, TK1, TLCD3B, TLL2, TMEFF1, TMEM125, TMEM132A, TMEM25, TMEM44, TMEM45A, TMEM72, TMEM92, TNNT1, TONSL, TOP2A, TP73, TPPP, TPX2, TRAIP, TRIB3, TRIM2, TRIM46, TRIM54, TRIP13, TRO, TROAP, TRPM8, TRPV3, TSKU, TTK, TTYH1, TUB, TUBB3, TYRO3, UBE2C, UBE2T, UBXN10, UCN2, UGT1A10, UGT3A2, UHRF1, ULBP1, ULBP2, USH2A, VASH2, VPS37D, VSIG10L, VSTM2L, VWA7, WDHD1, WDR62, WDR72, WDR76, WFDC5, WNT3, WNT5A, WNT5B, WNT7B, WT1, XRCC2, ZBTB7C, ZC2HC1C, ZDHHC15, ZIC2, ZNF114, ZNF273, ZNF365, ZNF385B, ZNF433, ZNF695, ZNF93, ZP1, ZSCAN31
